Gene lists read by software from the paper's tables and supplementary files (Rummagene). Names were converted to human gene symbols, whatever the organism studied; row order is not kept.

Genes (14): BUB1, BUB1B, CDC25A, CDC45, CDC6, CDC7, E2F2, MAD2L1, ORC1, ORC6, PKMYT1, PLK1, RBL1, TTK
Column: BMRI2021-7479326.nxml--Gene
Caption: with a higher correlation coefficient than 0.7, which was exhibited in a circular plot (**Table 2**)  The correlation analysis between MCM4 and DEGsORC6PKMYT1E2F2CDC7CDC25AMAD2L1TTKCDC45RBL1BUB1CDC6PLK1ORC1BUB1B

Paper: PMC8710152
